Paper: PMC9356144
Source: Rummagene, which extracts columns of genes from supplementary tables. Genes are given as human symbols even where the study used another organism, and not in the table's order.

Column: 12276_2022_Article_793.nxml--Gene_Name
Caption: of 1000 ng RNA used for each sample. The reaction system was processed at **3**  Sequences of primers used for qRT–PCRHIF-1αReversePTGISDNMT1DNMT3ADNMT3Bβ-actinGAPDH
Genes (5): GAPDH, PTGIS, DNMT3B, DNMT1, DNMT3A
